Paper: PMC10183194
Gene lists read by software from the paper's tables and supplementary files (Rummagene). Names were converted to human gene symbols, whatever the organism studied; row order is not kept.

Column: ijn-18-2465.nxml--Genes
Caption: the PPI network, 50 genes were found to be ranked in the top 30 (**Table 3**)  Topological Characteristics for Genes in the Protein–Protein Interaction NetworkCXCL8FOSICAM1CSF2CASP3CXCL1EGR1DDIT3MMP1FOSL1PLAUCXCL2AREGGDF15RELBBATF3CD274KLF4IL11TRAF1NT5ETHBDTNFRSF11BCD24MAP2K3ZFP36PLATVEGFCPLAURKITLG
Genes (30): AREG ASNS CASP3 CCRL2 CD24 CD274 CSF2 CXCL1 CXCL2 CXCL8 DDIT3 EGR1 FOS FOSB FOSL1 ICAM1 IL11 IL1RN IL33 KITLG KLF4 MMP1 NR4A1 NT5E PLAU PLAUR RELB THBD TNFAIP3 VEGFC

Column: ijn-18-2465.nxml--Genes_1
Genes (30): ACSL5 AREG ASNS CASP3 CD22 CD24 CD274 CNIH3 CSF2 CXCL8 DDIT3 EGR1 FOS GDF15 HSPA5 ICAM1 KCNK1 KCNQ3 KLF4 MMP1 NEDD4L NRP1 NT5E PLAU RGS2 SCN5A SGK1 SLC6A9 STX1A VEGFC

Column: ijn-18-2465.nxml--Genes_2
Genes (30): AREG BATF3 CASP3 CD24 CD274 CSF2 CXCL1 CXCL2 CXCL8 DDIT3 EGR1 FOS FOSL1 GDF15 ICAM1 IL11 KITLG KLF4 MAP2K3 MMP1 NT5E PLAT PLAU PLAUR RELB THBD TNFRSF11B TRAF1 VEGFC ZFP36
